Paper: PMC5417721
Gene lists read by software from the paper's tables and supplementary files (Rummagene). Names were converted to human gene symbols, whatever the organism studied; row order is not kept.

Column: pcbi.1005499.s004.xlsx-Sheet2-Unnamed_1
Caption: within 61 different proteins were experimentally determined to bind to the Grb2 SH3-N domain (**S4 Table**)  We manually curated the literature for 72 binding sites within 61 proteins that have been experimentally determined to bind to the Grb2 SH3-N domain.The table gives in each row, the identification and description of the cognate binding protein (columns: UPID, GENE, and Protein); the coordinates in the binding protein of the interacting binding site (column: BEG and END); the method by which the interaction has been determined (column: Method); and the publication in which the interaction have been identified (column: PUBMID).(XLSX)  Click here for additional data file
Genes (61): ABL1 ABL2 ADAM15 AFF2 AIRE APOL5 ARHGEF11 ASAP1 BAZ2A CAST DLGAP1 DLGAP2 DLGAP3 DLGAP4 DLX4 DNM1 DNM2 DOCK3 DUSP15 EFS ENPP3 F2RL2 FANCA FLNA FLNB FLNC GSX2 HNRNPR ID4 ISG20L2 KIF13A MAP4K1 MEPE MYBPC2 NKX2-1 NXPH3 OS9 PAK2 PALM2AKAP2 PAX3 PHACTR2 POLR1B PTPN13 PTPN22 PTPRK RAPGEF1 RIN3 RRAS SHANK2 SHANK3 SHROOM2 SLC23A1 SNX3 SOS1 SOS2 SUV39H2 TAL2 TGOLN2 TLR9 TNK2 TRAIP
